Paper: PMC8953505
Source: Rummagene, which extracts columns of genes from supplementary tables. Genes are given as human symbols even where the study used another organism, and not in the table's order.

Column: gels-08-00170.nxml--Hydrogel_Code; gels-08-00170.nxml--Formulation_Code
Caption: As shown in **Table 4**  Composition of numerous formulations of linseed-co-AAM graft copolymer(g/100g)F1F2F3F4F5F6F7
Genes (5): ATP5PF, F2, F3, F5, F7
